Paper: PMC8807747
Gene lists read by software from the paper's tables and supplementary files (Rummagene). Names were converted to human gene symbols, whatever the organism studied; row order is not kept.

Column: 41467_2022_28198_MOESM4_ESM.xls-IUE_DMG-Unnamed_1
Caption: We next compared mouse and human DMG transcriptomes. We leveraged RNA-sequencing of sgPpm**1**  Supplementary Data 1
Genes (208): CHGB, SPTBN1, TSPAN7, FABP7, EDNRB, LARS2, IGFBP5, PRNP, MAP2, LRP1, ELOVL5, CALR, HNRNPU, GNAO1, ACSBG1, NDRG2, STXBP1, GNB1, SPTAN1, CADM4, CALM1, NACC2, KLC1, KCNC3, YWHAG, DDX5, ACO2, PLAT, TIMP3, MAL, NRCAM, MOBP, KCNA2, PSAP, CTSD, CKB, ARF3, TSPYL4, YWHAZ, PLP1, HSPA8, NFIX, SERINC3, TTC3, SDHA, RTN3, MT1HL1, NCAM1, CNN3, SERINC1, TF, GNAI2, CHL1, MAG, PJA2, YWHAE, WNK1, MT2A, GNAS, CTSS, DNM1, MAGED1, ZWINT, SPOCK2, SCD, TSPAN3, TPI1, CANX, DBI, APOE, IQSEC1, NTRK2, CALM3, DYNLL2, CHST2, MT1A, PKM, APOD, MLF2, FTH1, SDC3, MT1E, VSNL1, BLTP2, UBA1, ENO2, PDIA3, SYT2, HMGCS1, IGFBP3, MT1H, TUBB, CTSB, CLU, GDI1, SPARC, PLEKHB1, LSAMP, SRRM2, NFASC, MT1M, MDH1, VDAC1, CLIP3, CPLX1, HSPA5, IRGM, GBP6, OGDH, LGMN, NSF, NDRG4, CST3, ALDOC, PTPRZ1, ABAT, ENPP2, MBP, ARHGDIA, LDHB, NUCLEOLIN, PFKM, YWHAB, LAMP1, TCF25, GLUL, EEF2, TIMP2, NCAN, SCARB2, QKI, FADS1, APLP2, CLDN11, PFN2, SYT11, GHITM, MLC1, GABBR1, NEFH, PDGFRA, CCND2, ANK2, PRDX6, SPARCL1, PTN, DISP2, TMBIM6, RTN1, NEDD4, NEFL, NCDN, CYFIP2, KCNA1, KCNJ10, CTNNB1, MACF1, STAT1, SNAP25, BCAS1, CD81, SYP, CFL1, CNTN1, AQP4, ALDOA, CLTC, CA2, FAIM2, CLSTN1, VAMP1, AHCYL1, CHD4, MT1B, DST, APP, APLP1, THY1, BSG, SORL1, RTN4, FN1, MT1F, GBP2, GPI, ACTB, GFAP, TMOD2, MT1X, CALM2, SPAG9, PURB, CDC42, VIM, GABARAPL1, HEXB, RAC1, CLIC4, ABCA2, MAP4, CPE, CPLX2, CNP, MT1G, GPRASP1, SCG3, SERPINE2, MARCKS

Column: 41467_2022_28198_MOESM4_ESM.xls-Human_DMG-Genes_with_expression_Z-score_2_in_PPM1D_mutant_human_DMG_n_7
Caption: We next compared mouse and human DMG transcriptomes. We leveraged RNA-sequencing of sgPpm**1**  Supplementary Data 1
Genes (1526): SERP1, SOX9, ALDOC, GLO1, ZMIZ2, ITGB1, RUVBL2, HNRNPUL1, PODXL2, TAPBP, PMP2, NRAS, HEY1, STRAP, MYH9, CCSER2, DBN1, FXR1, GNAS, APBA2, SPTBN1, CRMP1, PRKCA, SURF4, ACTN1, MIDN, TNC, HSPH1, RPL5, TPT1, ENOPH1, MBP, TBCB, APLP1, NME1, EXOC4, RCAN1, HADHA, FKBP10, LDHA, PDAP1, NF1, CCDC50, FABP7, FN1, UHMK1, TOP1, FUS, FBXW11, OBSL1, HECTD1, RPL32, HNRNPH2, DTNA, ILF2, EPS15, SMAD4, FYN, KIAA1191, SOD2, CHCHD2, CTNND2, HNRNPM, VPS35, PDZD4, CBX1, DDB1, TXLNA, ADIPOR1, TSN, DBNL, CDV3, ADD3, BLTP2, UBA2, ABI2, FAT3, SDCBP, CRYAB, EXTL3, RPS6, TANC2, GPX1, UCHL1, SBDS, CPSF1, TRIB2, PCBP4, NDRG2, PRRX1, PHGDH, ATXN10, PNMA1, MAP4, MGLL, PMEPA1, RRBP1, NACC2, ITPKB, RPLP1, CD44, MLEC, SMG7, ARHGAP1, PTPN11, ZFAND3, ZNF532, PINK1, HIPK2, OSBPL8, IPO5, NRCAM, GRINA, MCFD2, NDRG4, SND1, ARHGAP21, TMEM59, SERPINH1, PSAT1, PRCP, SSR3, NLGN3, ENO1, PRMT1, RPN2, CRKL, BEX4, PYGB, MAPK1, PRDX3, PTCD3, DCAKD, SSR1, RBM6, MYCBP2, MMP14, RPL29, TMEM248, DPYSL2, ZMYM2, SDF4, GATM, SRI, ANKIB1, UGGT1, PRDX6, SUB1, DNMT1, CKB, HNRNPH3, UBQLN4, SCARA3, RNF10, GALNT1, ARHGEF40, SCRG1, CDC37, CADM2, SRP72, RB1, TMX2, NFIB, PTGES3, MGAT1, TUFM, SETX, TIMP3, IMPDH2, KLC1, GOLM1, NDFIP1, AMFR, CTNND1, EIF6, SMOX, DTX3, GABARAPL2, DDX17, BPTF, TTYH3, RPL3, GPT2, CPD, MSL1, PYCR2, PLP1, ABCA2, WSB1, IGFBP7, NAA50, GABBR1, NLGN2, KHDRBS3, PFDN5, RASSF4, USP24, TTC3, DGCR2, CLIP2, GRIA4, ASAP1, CHD4, LBR, UBXN7, NFASC, FTL, RBMX, MDH1, CBX6, MYO10, LMAN1, ETF1, NCOA1, ASTN1, HIPK1, TXNL1, CRTAP, PTEN, TUB, GNA12, ARPP19, HTRA1, PUM2, SNRPD2, RPS25, XPO5, CANX, DPYSL3, FARP1, MLF2, PKM, BCR, LRP1, EI24, CALU, DNER, CABIN1, YWHAQ, DOCK1, STX6, MTR, MTCL2, AMD1, UBR4, VAT1, RPL37, ACLY, RAB7A, MED13, DCAF8, ARF1, ALDH2, DNAJA1, HUWE1, EPAS1, COTL1, FDFT1, EGFR, SF1, HSPA9, ZMYND11, GOLGA8A, NUDT4, ZNF664, TSPYL1, PNN, ZRANB2, ATN1, CLTA, MATR3, TJP1, ARFGAP2, PRPF19, PRKCSH, HELZ, MBD3, EWSR1, UPF1, GAB1, ARLN, THRAP3, SON, BMPR2, SUGT1, INSR, HECTD4, GIT1, ZBTB47, MPZL1, ACACA, WDR26, RSF1, CHL1, CREBZF, DAG1, PPIB, RPS23, RER1, SYMPK, HSPA8, SRSF3, TUBGCP6, ARPC2, TYRO3, ABCC5, UQCRB, TAOK1, ANXA6, DHCR24, CCNI, PDIA4, DDX23, NIPBL, PSAP, CLASP1, TCF4, NTN1, RHOA, VEGFA, GOLGA3, FMNL2, MEGF8, CREBBP, ARL10, PRPF6, ARHGAP5, SCRN1, MYH10, PALLD, SUPT6H, HDGF, SCAMP5, CNOT1, UBXN4, CTSB, NSMF, BMI1, HLA-E, GNPAT, WDR6, LHFPL3, RHOC, NUDT21, FKBP9, FXYD6, STX16, UBA1, NOVA1, PTAR1, CKAP5, PSMB7, RTN1, PHLPP1, REEP5, FLNC, PSMB1, CHST3, CCAR2, ACSL3, OGFRL1, C14orf132, PLCG1, PRMT2, MFGE8, CSDE1, OGT, PHYHIPL, SMG1, FADS2, ENC1, RPL38, CAPNS1, SAT1, FLNB, ILDR2, NACA, GOLGB1, RPL26, SREBF2, TAGLN2, FUBP1, ATM, CYFIP1, GSN, SAFB, TIA1, SHC1, PLXNB1, ZFR, RPL6, LAMC1, CHTOP, AUP1, ITGAV, SMAD5, IFI16, RPL19, OAZ1, RPL24, AQP4, NCSTN, C3, ADD1, PGRMC1, AKAP11, CHD7, SERBP1, TRIM28, MLLT11, METAP2, TSC2, WDR1, FBXL5, CHD3, SPRED1, ARHGAP32, CERK, ID3, CPSF7, LRPPRC, TANC1, JTB, AGAP1, NPM1, COPG1, BRK1, ECE1, BTG1, GNS, ITPK1, HMGXB3, RPS5, TMEM123, ZNF106, KLHDC3, UBQLN1, ARPC5, NCKAP1, RPL27, APC, KIAA0930, CENPB, PFKL, ZMAT3, JUN, CLSTN1, TOMM20, DYNLL2, NSD1, MKRN1, HIP1, LLGL1, PLEKHB1, TFG, GSPT1, ANKRD10, CTDSP2, RDH11, NMT1, SGTA, PSMA7, PPA1, FOXO3, DDX42, COMT, KCTD3, HMGA1, MDM2, ARHGEF1, NUCB1, HTATSF1, SERPINE2, MRFAP1, PSIP1, MDN1, ATRX, ARNT2, CAMSAP2, MARCKS, DCTN1, BBX, RHOBTB3, CASK, C5orf24, PTPRF, CCT5, STIP1, BAG6, SPP1, CTSD, SRP14, CLTC, DCLK1, ZNF638, PODXL, PLXNB2, MIA3, SPEG, YY1, ANK2, PHLDA1, LONP2, ASXL1, RABGAP1, RABEP1, PJA2, AHNAK, RPS21, TRIP12, CDH2, MMP16, PRUNE2, SAMD4A, RPL18, MTMR4, XRCC6, ARF3, DSTN, CLASP2, SAMD8, WDR82, COPA, HNRNPDL, MDM4, RBP1, RPS15, RPL23, PLCD3, HNRNPR, VEZF1, SNRPB, MRPS21, SORBS1, TNS1, ARPC4, TMOD2, PDXK, MAP2, HSBP1, BUB3, NFIX, RPS11, ACTR2, CNBP, CPNE2, ANAPC5, CCDC14, GOLIM4, FAR1, LDLRAD3, BCAP31, RAPGEF1, ARHGEF7, GNL1, IGSF8, PTN, GOLGA7, GAA, WTAP, XRCC5, SENP6, GOLGA4, UFM1, FLOT1, JAK1, TUBB, NID1, NFIC, NAV1, CHD8, ARAP1, ACTB, SNX17, TOMM7, TSPAN7, IGFBP2, RPN1, OLIG1, ABCA1, GMFB, TXNIP, MAPRE2, RBBP6, DCAF7, SDC3, WASF2, COXFA4, RPL28, EDEM3, DDR1, PFN1, TRO, LONP1, CD46, FTH1, WSB2, SRP9, TMED9, PHC2, PCDHGC3, GJA1, RPL15, DCHS1, CSPG4, TMEM230, CPXM1, NAMPT, SCP2, CAPZB, PKP4, NDUFA13, PARP1, DDR2, JAG1, LDHB, PNISR, MTCH1, APBB1, ARF4, SPOCK2, PEG10, MED24, PSMC5, YWHAZ, CTNNB1, PKN1, CNDP2, PAM, STX12, ID4, IGFBP5, ZFP91, TEAD1, ERGIC1, APMAP, MICAL3, POFUT1, SOD1, APP, SUPT5H, YWHAE, TPM4, BRD2, VANGL2, SOX2, PSMD2, VPS41, ALDOA, DPP6, PDIA6, ARHGEF6, BLTP1, FKBP8, PRKDC, BZW1, TMEM127, TMED2, RBM4, RANBP2, C1orf198, LPCAT1, RBM25, LRRC41, CSMD2, VCAN, PBXIP1, ETNK1, DHX15, NRBP2, IPO7, SP3, APBB2, PTPRA, PLTP, ZNF462, CCNY, SMAD2, RNF141, CADM1, RAB13, AKT2, CNP, CIRBP, PCMTD2, TNS3, SMOC1, FOXK1, ATF4, STMN1, NDUFV1, LRP6, RBBP7, VAPA, IK, CXXC5, GAPDH, TNKS2, ZEB1, YTHDC1, NDRG1, ANKHD1, SPECC1, RPS2, SIRPA, TMEM167A, ACTG1, PSMD11, CYCS, MT2A, CTBP1, FNBP4, ARHGEF2, YLPM1, RLIM, PON2, SSR4, PSMD4, RBM10, GDI2, DAZAP2, TRRAP, NEO1, ASAH1, UQCRH, CLDND1, NBR1, AFF4, TYK2, TSPAN14, ZFAND5, RDX, TPI1, STAT1, OS9, NDST1, RPL8, SYT11, LRRC58, C1orf21, ZKSCAN1, MBNL1, TNRC18, CNN3, SGSM2, GBA2, GPX4, SPIN1, RPL36, FBXO7, PGD, IQGAP1, CD47, SMG5, VAMP2, BTBD1, PAPOLA, FAT1, BTF3, DCTN4, MPRIP, RALGDS, ODC1, LIPA, SAFB2, CLIC4, APLP2, RPLP2, KIDINS220, THRA, UQCRC1, AGPAT1, SRRM2, SNX19, CMPK1, DDX18, PLXNA3, CCT7, SOX8, ACADVL, HDLBP, HCFC1, TRIM9, CCNL2, SMARCC1, KIFAP3, PHF3, LAMA4, ERGIC3, SCD, HMGN1, CADM4, LTAP1, FASN, HERC1, ABR, SCG3, TCF25, IFNGR1, PLEC, DNAJB1, TSPYL4, ABCF1, RPS16, COPE, GFAP, WLS, RHBDD2, CTTN, DDAH1, SRGAP2, RPS7, HYOU1, CAB39, LMAN2, RPS9, LIFR, LMNA, RBM39, SPTAN1, TMX4, SMU1, DLG5, MTOR, UQCRC2, SNX1, SYNE2, FYTTD1, TXNDC5, CFL1, VPS45, SGPL1, PREX1, F3, CD74, TMED10, ZCCHC24, EHMT2, EP400, CHST11, HNRNPH1, RPL30, RAC1, STAT3, NCALD, HK1, CPE, FERMT2, NCAM1, USP7, FHL1, TPP1, WSCD1, ARRDC3, AEBP1, TCF12, THY1, GBF1, PGK1, COPS8, NONO, ST13, CDH11, PRDX5, FZD3, INTS1, CPSF6, PHB2, HNRNPA0, PPIA, AHSA1, SPARCL1, ANXA5, RNH1, RUFY3, RASSF2, TNPO1, WDFY3, UBR5, SOX6, IFNAR1, AKAP13, APOE, PDLIM5, IRS2, DBI, NOP56, GPAA1, RNF130, CHD6, XPOT, ARFGAP1, FSTL1, SERINC1, AGAP3, MTDH, BCL6, RAB31, METTL9, SPCS3, LAMA5, RPS29, ADH5, OCIAD1, ZDHHC9, BTG2, ABHD2, PFKP, PTPRZ1, IPO9, LRP10, RNF145, ILF3, EGR1, PPT1, MFN2, FADS1, EZR, CLU, SUMF2, HERC2, TKT, ELOVL5, MAGED1, STAG2, NDUFS1, USF1, ADD2, ANKRD17, ARHGEF11, VMP1, GALNT10, SRRT, RBM33, HNRNPUL2, LRRC59, ACIN1, DKK3, RPL34, DNAJC5, BROX, CELF2, MBOAT2, CCT3, IGFBP3, MARCKSL1, MBD1, ABLIM1, BASP1, RTN3, MCM7, CCND2, MCAM, PCDH17, PAICS, AGRN, NES, MRC2, ROBO1, HADHB, TCP1, CALM1, CDK16, DST, PKD1, DCLK2, NGRN, KANK1, COG4, SCRIB, RPL22, SGK1, FKBP5, AKT1, MSN, GLUL, HTT, REPIN1, CEP350, SMCHD1, RNF11, PTK2, FAU, NPEPPS, NPAS3, SETD5, APCDD1, RIMKLB, SNX5, SYNE1, CBS, SPATA13, ATCAY, PEBP1, ZMIZ1, TRIM2, HLA-C, SRSF9, VIM, BIRC6, SNX3, DVL3, NUFIP2, LAMB2, RAD21, POGZ, NUDC, PSME3, YBX1, SERINC3, CIC, TSPAN3, RANGAP1, XPR1, PHLDB1, ARHGAP35, GUK1, RBPJ, RPS19, KTN1, WNK1, CST3, PABPC4, TPR, ASPH, NUP133, SKIC3, PRDX1, USP5, SRSF7, NCAN, GDI1, ANKFY1, ARGLU1, CYFIP2, PSMF1, MEST, HOOK3, MDH2, CGGBP1, RTN4, CHD9, PNRC1, PFN2, AKT3, PSMB4, HSPD1, RPS13, USP22, STK25, ENAH, YWHAG, ABL1, ACAP3, EVL, DOCK10, PARK7, UBC, PICALM, PRKACB, PUF60, TNFAIP1, SMARCE1, SUPT16H, MAGED2, COPB2, LAMB1, YWHAB, FSCN1, RAB18, PXDN, TMEM9, LARP1, ID2, HSPB1, ADAM10, NEDD8, NTRK2, EPN1, HINT1, NEK9, METRN, TIMP2, RALY, GRIA1, TMED7, NRXN2, TMEM33, PLEKHB2, POMGNT1, HSPA5, ETV1, MINK1, TMT1A, SEC62, ARCN1, PSMC3, KCNJ10, ZEB2, TNFRSF21, UBFD1, ENO2, ADNP, SEC63, NCBP2, SCARB2, PEAK1, DMTF1, ZSWIM8, PDIA3, SSRP1, NOTCH2, OPA1, ZNF24, VDAC1, POLD2, RAB10, EXOC7, RBM5, EMC10, PAPSS1, SRCAP, ANTXR1, PRNP, HLA-A, RBBP4, AGPAT3, NUCLEOLIN, CCT8, CAND1, NFIA, FLOT2, SMARCA4, STAB1, KHSRP, PLD3, BCAT1, CNTN1, SPEN, HNRNPD, CAP1, ZHX3, AHCYL1, BRWD1, AZIN1, TADA3, PEX5, CD81, VCP, NUDCD3, DNM2, CASC3, NCOR2, SRSF4, ZMYM4, HMGB1, EIF5, ZNF207, AKAP12, BAALC, AGFG1, VPS39, CCT4, EDNRB, ABAT, SFPQ, FEZ1, MICAL1, FBXO21, ARPC3, SAE1, HM13, SUCO, PSMD8, PUM1, CIZ1, MAPRE1, XPO1, TNKS, SP1, VWF, INTS3, RPS24, MAPKAPK2, BAP1, SOX11, TMCO1, YWHAH, BACE1, ADAR, RBFOX2, CLIP3, OLFM2, ABCA3, USP34, RCC2, CDS2, TMED4, KPNB1, PFKFB3, SCAP, DDOST, MSI2, USP11, RGMA, DNAJB2, GPBP1, XRN2, DDX1, CALM3, CLCN3, AQP1, LRIG1, CCT2, TARDBP, C11orf58, ZNF496, ELAVL1, KLF13, NOTCH1, STARD7, EMP1, INPPL1, SRSF1, NOLC1, DDX21, SORL1, RHOB, ESD, CREB5, IRAK1, FOS, PEX19, SNX27, WBP2, PLXND1, GNB2, SMARCA5, SHISA5, TAOK2, QKI, RGL2, ARHGAP31, JAM2, SMARCD1, DNAJB6, KDELR1, SETD2, IARS2, RAF1, FBXW2, CALM2, PDGFRA, MFF, TIMP4, NPDC1, RGMB, TNIK, PABPN1, SRSF5, NISCH, GRN, CAPZA2, SBF1, THBS4, TCF3, NUMA1, DCTN2, EID1, GRIK3, PDCD11, PNMA2, EEF2, PAK2, FTSJ3, ENSA, SFXN1, CUX1, SPARC, CEP170, HNRNPK, HNRNPAB, BCAN, TUG1, PFKM, GRIA2, ARHGEF12, MTA2, RIF1, YEATS2, RPS14, SNRNP200, RNF20, RPLP0, GNG12, GNA13, KDELR2, RABL6, FLNA, FGFR1, TLN1, MGAT5, PLOD1, MARK3, TRIO, LTBP3, SATB1, TGFBR1, POLDIP3, CLK1, GNB1, PREPL, UBL3, PSMC4, ELP2, PURB, SRSF11, DNM3, LIMA1, SSR2, KPNA4, UBL5, XPO6, ELMO2, CAPN2, PRDX2, DDX5, LAMP1, PSMA6, LASP1, NUCKS1, SESN3, HSPA4, ARMCX3, TMBIM6, HLA-B, HNRNPF, MIB1, GART, TGOLN2, SCG5, TMX3, RALGAPB, PSMD3, CHI3L1, YKT6, NDUFS2, PTPRS, TAF7, APEX1, LAPTM5, DNAJC10, SGCB, POLDIP2, MAPKAP1, ELK4, PRPF8, KHDRBS1, CELF1, ITGB8, TFRC, TNR, AAMP, CLPTM1, BSDC1, LENG8, ZYX, DDX6, CCDC47, RRAGA, NDUFS5, ALCAM, AGPAT5, VPS28, PTGFRN, CRK, TXNRD1, MLLT6, GALNT2, CALR, TMEM43, MACF1, RPL13, GHITM, PCDH10, MCL1, PSMD13, CALCRL, GPR107, RNPS1, ZNF146, USP47, GNAI3, RBM3, OAZ2, EFTUD2, SPAG9, DEGS1, NAV2, ZBTB4, PLXNA1, HMGCS1, CALD1, SACS, GABARAP, CD164, RERE, CENPF, TOB2, CAPZA1, SAP18, CD151, QSOX1, CHD2, GLG1, LMO4, COPB1, MBTPS1, NKTR, CCND1, MLC1, DHX30, MPDZ, RPL35, SRSF6, ACOX1, RNF213, SNRNP70, KCTD20, GRSF1, PBX1, CHPF, DIDO1, TAF15, UBB, CDC42, APC2, MAPT, PCM1, PSMD1, PANK3, SAMHD1, SUN1, ATAT1, SUMO2, MECP2, CAPN5, AGT, KCTD12, ARHGDIA, DAAM2, DHX9, SHMT2, RNF40, IDS, JUNB, GPC1, HDAC2, ADIPOR2, WAC, NCOA4, RCN2, XPO7, SULF2, RCN1, ATRN, ANKRD11, COX20, NPLOC4, ARHGEF17, TIMP1, NCOR1, RAN, DDX24, GPS1, CD9, CAPRIN1, CELSR2, IST1, PACS2, HNRNPA3, CSRP1, POGK, IDH2, RAB14, CTDNEP1, EGLN1, RPL11, HNRNPU, SORT1, CPNE1, SMARCA2, CTNNA1, GSTP1, PFKFB2, SNN, RPL7, NASP, FUBP3, ZNF292, GANAB, RPL17, RPS20, BSG, ACTR3, SASH1, LSAMP, FKBP4, EDF1, GPI, PLEKHM2, STAU1, AHCY, PHIP, UBTF, SRSF2, GAP43, LGALS1, SOX4, TMEM259, SUGP2, DEK, LRP4, GNAI2, TNK2, OLIG2

Column: 41467_2022_28198_MOESM4_ESM.xls-Mouse_and_human_combined-Genes_with_expression_Z-score_2_in_both_mouse_and_human_DMG
Caption: We next compared mouse and human DMG transcriptomes. We leveraged RNA-sequencing of sgPpm**1**  Supplementary Data 1
Genes (152): GABBR1, MACF1, GHITM, PRNP, CALM3, CHL1, PLP1, QKI, SDC3, CDC42, RTN4, VDAC1, NACC2, MAGED1, AHCYL1, TUBB, SPOCK2, HSPA8, AQP4, GFAP, YWHAG, SPARCL1, WNK1, DYNLL2, CALR, MLC1, IGFBP3, GNB1, GDI1, CADM4, ANK2, THY1, CTSB, BLTP2, LAMP1, TPI1, VIM, CLTC, DDX5, CD81, CANX, SYT11, TMBIM6, ARF3, TSPAN3, CALM2, SPTBN1, CHD4, FADS1, CST3, PFKM, FN1, SPTAN1, CALM1, DBI, SPARC, KCNJ10, FABP7, MLF2, NTRK2, NDRG2, PKM, APLP2, GNAS, ABCA2, CNN3, RTN3, TSPAN7, EEF2, TCF25, PDIA3, ALDOC, STAT1, NUCLEOLIN, SERINC1, SERPINE2, GLUL, ELOVL5, HSPA5, SPAG9, SRRM2, CLIC4, CTNNB1, CCND2, APOE, SCARB2, CFL1, PTPRZ1, MAP2, GNAI2, YWHAE, FTH1, NCAM1, CKB, NRCAM, TTC3, SORL1, LSAMP, RAC1, YWHAZ, PSAP, CTSD, YWHAB, PLEKHB1, TMOD2, ALDOA, SCD, APLP1, ARHGDIA, PTN, CLU, ENO2, LDHB, MDH1, MT2A, HNRNPU, TSPYL4, EDNRB, PRDX6, ACTB, CYFIP2, NFASC, CNP, CNTN1, BSG, KLC1, GPI, MARCKS, PFN2, MBP, TIMP2, ABAT, HMGCS1, CPE, PURB, PJA2, RTN1, APP, SERINC3, UBA1, NDRG4, LRP1, DST, PDGFRA, IGFBP5, TIMP3, SCG3, CLSTN1, CLIP3, NFIX, MAP4, NCAN

Column: 41467_2022_28198_MOESM1_ESM.pdf-3-WDR1
Caption: the presence of driver alterations that have been previously described in pHGGs (Supplementary Note **1**)  Supplementary Information
Genes (15): VCL, TAF7L, AMPD3, CCN5, SFRP4, MAP2K3, MAFG, NECTIN4, MYOD1, IGFBP5, TMEM74B, FOSB, ZNF79, ESPN, OTOGL

Column: 41467_2022_28198_MOESM1_ESM.pdf-6-TP53
Caption: the presence of driver alterations that have been previously described in pHGGs (Supplementary Note **1**)  Supplementary Information
Genes (7): ACVR1, PTEN, PPM1D, PDGFRA, ATRX, PIK3CA, H3C2

Column: 41467_2022_28198_MOESM6_ESM.xls-1_hour-Gene
Caption: PPM1Dtr in DMGs, we treated PPM1D-mutant DMGs BT869 and SF7761 with 10 μM of GSK28**3**  Supplementary Data 3
Genes (95): FOSB, EGR1, GPRC5A, KLF4, DUSP1, PFKFB4, LGR6, PTGER4, OPCML, RSPO2, NEBL, PDK1, CLEC18A, OLFM3, ESPN, EGR2, FOS, HMCN1, C1QL3, PPFIA4, CXCL2, NTNG2, PDE4C, APLN, WSCD2, RASGRF1, DDIT4L, NRN1, TCP11L2, FANK1, CA9, NEFL, DNAH11, LRRC7, WNT6, TMEM45A, VEGFA, GADD45B, MGAM2, KCNK7, ADAMTS1, NPAS4, FGFBP2, SHANK2, LOX, KLF2, NR4A3, TRPV4, GRIN2C, IGFBP5, DUSP8, ZNF404, KLF6, MNMIP1, DDIT4, ADRA2B, GBE1, CXCL3, TMEM74B, ATP4A, BNIP3, JUNB, ADAM28, ZFP36, MYOD1, NR4A2, MYH11, PPP1R3G, ADM, SEC14L5, TGM2, NFKBIZ, GPR146, CACNA1A, TG, FILIP1L, ANGPTL4, CLEC3B, SLAMF9, CCN1, RASAL1, PTPRN, GATM, SLITRK6, DUSP10, CXCL8, EGR3, ATF3, MYADM, ISM2, ARRDC3, IER2, SPTB, H2AC17, AMPD3

Column: 41467_2022_28198_MOESM6_ESM.xls-5_hours-Gene
Caption: PPM1Dtr in DMGs, we treated PPM1D-mutant DMGs BT869 and SF7761 with 10 μM of GSK28**3**  Supplementary Data 3
Genes (290): F11, SLC2A5, LMAN1L, DISP3, SLC18A3, SLC2A12, MC5R, ANP32D, SFN, THEMIS, CCL20, FHIP1A, GRHL3, LRRC7, CPO, SLA, GIPR, GPR17, GPR146, NTF4, ZBTB7C, GREM1, IL6R, SLC16A3, GLIPR1, FOXI3, ARL9, ACSM1, DNAJA4, OSGIN1, BEST2, TCP11L2, PDLIM4, MYOD1, PITX3, RELB, XG, KLLN, ATP1B4, RASAL1, HILPDA, MYCL, FETUB, DPYS, ZBTB32, SIGLEC14, GDNF, SERPINE1, EREG, FAM209A, CXCL8, SBSN, KCNK9, RHOH, CABP1, PIK3IP1, CSF1, HGF, OASL, CLDN3, INSIG2, PPEF2, PTH1R, SFTPD, PAPPA, IL31, SLC4A1, LAMC2, ESPN, HIF3A, S100A3, ODAPH, ZNF404, S100P, WSCD2, CCN5, LOX, HNF1A, ADGRG3, PATE1, PDK1, TSHR, LRRC15, GRB7, LIF, CACNA1A, ITK, CFAP161, ZNF556, ARHGEF37, AMPD3, FGFBP2, ATF3, FGD2, SEC14L5, WDR88, PPFIA4, CYP19A1, ZNF534, TGM4, MYBPC3, SOWAHB, ATG9B, CRABP2, VGF, TRIML2, GJB2, OLFML2A, ENTHD1, OLFM3, COL6A3, TMEM74B, PRTN3, DHRS3, TRARG1, NPC1L1, CLCF1, VEGFD, INHBA, FAM162A, LDHD, FOSL1, CX3CR1, ICOSLG, RASD1, EPPK1, RBMS3, LCE1B, ASPN, SULF1, CNTN2, IL34, MNMIP1, TAF7L, ADRA1A, FBXW10B, NFATC4, PDZD2, RNF133, FUT1, BNIP3L, ZNF395, BARX1, CALCR, ADAM28, CLDN1, XIRP1, IL20, PTPRN, GDF15, SESN2, CLCN1, SELE, ISM2, FGF22, CEACAM1, CLEC3B, TBR1, B3GNT4, KLC3, SMYD1, LRRC25, RTP1, MGARP, DCDC2B, CLDN4, HSF4, MT3, TNFRSF9, FAM209B, WNT10A, GOLGA8J, HES7, BEND5, PNLDC1, F2RL2, BAAT, HTATIP2, CXCL10, OR7D2, CA9, REPS2, TNFSF10, ANO9, GPRC5C, IGFBP5, HTR2A, CYP26A1, MAML3, HTR7, MMP25, EFNA3, VEGFA, PPDPFL, CCR7, HP, DRC11L, APLN, EID3, SLC2A9, SLAMF9, TMPRSS12, PHLDA3, SACK1C, VWA7, ATP4A, NME9, BMP10, OTOGL, STC2, DNAH11, P3H2, GATA2, SLC6A17, GRIN2C, LMO1, SLC5A11, P4HA1, SLC6A13, ARSI, SOCS2, AIPL1, PFKFB4, FANK1, LEFTY1, VWA5B2, MOBP, BNIP3, EDN2, SPTB, CFAP52, NRG4, SLC8A3, DEGS2, CHAT, ENO2, HK3, RPA4, POU3F1, HSPA1B, PLOD2, TAT, OMG, TNF, ANO1, PLA2G2D, WNT6, HTR5A, ELFN2, RNASE4, SNCB, NCF2, IL18, ADRA2B, KLRC4-KLRK1, MYH11, ALDOC, YPEL4, CAMK1G, TFR2, ANGPTL4, OVOL3, CRTAM, TFEC, TMEM45A, NECTIN4, IL1R2, CDKN1A, ULBP1, CRB1, PRCD, MAN1A1, PCDHA10, AVPR1B, PCDH8, PDE11A, TMEM119, HRCT1, SPOCD1, INHBC, TNFSF11, FOXO6, KY, ITGB2, FOSB, ABCA12, EGR4, CLEC18A, SRXN1, CNR2

Column: 41467_2022_28198_MOESM6_ESM.xls-24_hours-Gene
Caption: PPM1Dtr in DMGs, we treated PPM1D-mutant DMGs BT869 and SF7761 with 10 μM of GSK28**3**  Supplementary Data 3
Genes (172): SLC18A1, GPR146, BNIP3L, CCN5, APLN, CAMK1G, RAB20, GATM, IL33, ZNF395, OPCML, INSIG2, SPTB, CYP46A1, IGFBP5, ENO2, SEC14L5, CHAT, HNF1A, PRH1-TAS2R14, APOLD1, OPTC, KANK3, ABCA12, ELFN2, NEFL, TGM2, PPFIA4, CREG2, PRSS53, SPNS2, LOXL2, OLFM1, COL23A1, B3GNT4, SHH, ANKUB1, CD70, SNCB, MAPK15, STC2, EDN1, PPDPFL, CATSPERD, SLAMF9, KLLN, MYOD1, SHISA3, EBF2, MCHR1, FAM162A, ALDOC, TRIM55, TET1, PRKCB, CAV1, ITGB2, NDNF, LOX, TMEM45A, HMCN1, FANK1, HPCA, NRN1, NTNG2, LRRC7, FRMPD2, AMPD3, RTP1, TTN, HK2, OLFM3, ANGPTL4, RASL10A, BNIP3, PPP1R3G, ATG9B, VEGFA, ERO1A, ANKRD37, MNMIP1, HOXA3, GRHL3, RTL1, NME9, EHD2, ADM, SLC52A1, MYL1, SHANK2, SLC16A3, TFR2, FGFBP2, VCAM1, INHA, CCR7, THEMIS, CDH8, HAS3, ADAMTS20, ATP8B3, COL13A1, SLITRK6, GDF3, MYPN, ADRA2B, SLA, COL6A3, SRMS, GDF15, ISM2, RASAL1, PHLDA3, SMIM24, FAM107A, BIRC3, PIP5K1B, LDLRAD2, PLOD2, HKDC1, BARX1, OTOF, FETUB, APOBEC3H, TCERG1L, NECTIN4, EGLN3, TMEM74B, HTATIP2, CLEC18A, SLC38A5, DNAH11, LCE1E, CA9, RSPO2, NEBL, PDK1, NDRG1, FOSL2, HILPDA, PCSK1, TSHR, PCDH8, PFKFB4, MYH11, TNFSF10, ATP4A, NPFFR2, WNT10A, WNT6, HTR2C, ADAM28, STC1, STMN4, MAN1A1, MT3, PRODH, HSPG2, P4HA1, GSN, CDH13, ZNF404, GPR45, ESPN, CLEC3B, CRTAC1, PIK3R5, RASGRF1, CRABP2, GDNF, PIK3R6, ANK1

Column: 41467_2022_28198_MOESM15_ESM.xls-Sample_00_0025-Hugo_Symbol
Caption: Supplementary Data 12
Genes (5): TRPV4, ASH1L, MKX, H3-3A, PPM1D

Column: 41467_2022_28198_MOESM15_ESM.xls-Sample_10_417-5046-Hugo_Symbol
Caption: Supplementary Data 12
Genes (5): TCF7L2, PPM1D, KBTBD4, H3-3A, ACVR1
